Paper: PMC8558826
Source: Rummagene, which extracts columns of genes from supplementary tables. Genes are given as human symbols even where the study used another organism, and not in the table's order.

Column: MRD-88-694-s001.xlsx-1_Embryo_receptors-endo_ligands-Gene_symbol
Caption: synthesis of the ligand (for select nonprotein ligands), are shown in Supporting Information File **S1**  Supporting information  Click here for additional data file
Genes (174): ACVR1, ACVR1B, ACVR2A, ACVR2B, ADGRA3, ADGRG2, ADGRG6, ADIPOR1, ADIPOR2, ADRA2C, ADRB2, AMFR, AMHR2, APOBR, BAMBI, BMPR1A, CD151, CD19, CD320, CD36, CD40, CD44, CD46, CD47, CD48, CD58, CD63, CD72, CD81, CD86, CD9, CHRNB2, CKAP4, CLDN4, CNR2, CRCP, CSF1R, CXADR, DAG1, DCBLD2, DDR1, DLK2, EDNRA, EPHA1, ESRRA, ESRRB, ESRRG, F11R, F2R, F2RL1, F3, FCGR2A, FGFR2, FGFR4, FGFRL1, FLT3, FXYD6, FZD10, FZD3, FZD4, GABRA5, GALR1, GFRA3, GP9, GPBAR1, GPC4, GPR151, GPR153, GPR157, GPR160, GPR171, GPR19, GPR27, GPR34, GPR83, GPRC5B, GPRC5C, HHIP, HMMR, HRH1, HTR2B, ICAM3, IGF1R, IGF2R, IL10RB, IL12RB1, IL13RA1, IL17RA, IL2RB, IL2RG, IL6R, IL6ST, ITGA5, ITGA6, ITGAE, ITGAV, ITGB1, ITGB3, ITGB5, KCND1, KEL, KIDINS220, KREMEN2, LAMP1, LGR4, LGR5, LMBR1, LMBR1L, LPAR1, LPAR2, LPAR6, LRP10, LRP12, LRP2, LRP6, LRP8, LSR, MAGED1, MERTK, MET, MGRN1, MRGPRX2, NECTIN2, NPBWR1, NPR2, NPTN, NR1H2, NR1H3, NR2C2, NR2F2, NR2F6, NR4A1, NR5A2, NR6A1, NT5E, OCLN, OPN5, OR4S1, OR51E1, P2RX4, P2RX5, P2RY13, PDGFRA, PECAM1, PGRMC1, PLGRKT, PLXNB2, PLXNC1, PPARD, PTGFR, PTPRA, PTPRF, RELT, ROBO4, RPSA, RXRB, RYK, SCARB1, SDC2, SDC4, SLC5A11, SORL1, TFRC, TGFBR1, TGFBR3, TM2D1, TMEM222, TNFRSF12A, TNFRSF6B, TYRO3, ULBP3, UNC5B, UNC5C, VIPR1

Column: MRD-88-694-s001.xlsx-3_Morula_ligands-Gene_symbol
Caption: synthesis of the ligand (for select nonprotein ligands), are shown in Supporting Information File **S1**  Supporting information  Click here for additional data file
Genes (84): ADM, AHSG, AIMP1, APLN, BDNF, BMP15, BMP2, BMP4, BMP6, CCL19, CCL25, CCL26, CCN2, CCN3, CMTM3, CMTM4, CMTM5, CMTM6, CMTM7, CMTM8, CNTF, CRH, CSPG5, CXCL14, CXCL16, DKK1, DLK2, DLL3, EDA, EGFL8, FAM3C, FBRS, FGF13, FGF4, GAS6, GAST, GDF3, GDF9, GIP, GMFB, GMFG, GPI, GRP, GUCA2A, HBEGF, HDGF, IK, IL18, IL1A, IL1RN, IL27, IL6, JAG1, MFGE8, MIF, NAMPT, NENF, NMB, NPPB, NRG1, NRG4, NTF4, PAPLN, PDGFA, PMCH, POMC, PROS1, PSAP, PYY, RSPO2, RSPO3, TCTN1, TF, TGFA, TIMP1, TNFSF12, TNFSF13, TNFSF15, TNFSF9, TXLNA, VEGFB, WNT11, WNT8A, ZP3
